Paper: PMC9486036
Source: Rummagene, which extracts columns of genes from supplementary tables. Genes are given as human symbols even where the study used another organism, and not in the table's order.

Column: mmc2.xlsx-Table_S2-Table_S2_The_classification_of_25_RNA_modification_writers
Genes (24): ADAR ADARB1 CFI CLP1 CPSF1 CPSF2 CPSF3 CPSF4 CSTF1 CSTF2 CSTF3 METTL14 NUDT21 PABPN1 PCF11 RBM15 RBM15B TRMT10C TRMT6 TRMT61A TRMT61B VIRMA WTAP ZC3H13

Column: mmc2.xlsx-Table_S6-Table_S6_Univariate_Cox_regression_analysis_of_the_differentially_expressed_genes_among_three_clusters
Genes (435): ABI3BP ABRAXAS2 ACOT8 AGAP9 AGPS AIMP2 AKT2 ALOX5AP ANK3 ANKHD1 ANKRD23 ANKRD36B AOC3 ARHGEF4 ARRDC3 ASF1B ASPM ASXL1 ATAD2 ATAD5 ATG3 ATP1A2 ATXN2L AUNIP AURKA AURKB B3GALNT1 BBS12 BBS2 BIRC5 BLOC1S6 BMAL2 BRD1 BTF3L4 BYSL BZW1 C16orf89 C1RL C2orf69 C3 C5orf22 CABIN1 CAMK2D CANX CAPN1 CARD16 CASP1 CBFA2T2 CCDC142 CCDC43 CCDC69 CCDC86 CCNE1 CCNF CCNL2 CCRL2 CD1C CD81 CDC20 CDC25A CDC25C CDC42SE2 CDC5L CDCA4 CDCA5 CDCA8 CDK13 CDT1 CENPA CENPF CENPL CENPO CEP164 CFAP221 CFB CHAF1A CHD1L CHD8 CHERP CHRDL1 CLASRP CLCN3 CLEC4A CLK2 CRADD CSAD CSDE1 CSE1L CTSC CTSH CTSS CYFIP2 CYP4B1 CZIB D2HGDH DAP3 DAXX DBR1 DHX37 DLGAP4 DNAJA1 DNAJC14 DONSON DPH2 DPH7 DPYSL2 DRAM1 DRAM2 DSCC1 DSN1 DTYMK DUSP14 DYNC2I1 DYNC2I2 DYNLRB1 E2F1 E2F2 EIF1AD EIF3B ELK3 EMC3 EME1 ENGASE ENTR1 EPM2AIP1 EPOP EPS15L1 ESPL1 EZH2 FAT4 FBF1 FBLN5 FBRSL1 FBXO9 FCER1A FHIP1B FNBP4 FOLR1 FOXM1 FRZB FUT8 FYCO1 GAREM2 GFM1 GFM2 GGT5 GIMAP2 GINS1 GLIPR1 GNAI3 GNAS GNG12 GNG4 GOLGA8A GON4L GPR34 GPX1 GRK4 GSK3B GTF2IRD2 GTF3C5 GTSE1 H2AX HAT1 HDGF HELLS HES6 HEXA HEXB HGS HJURP HLF HMCN1 HNRNPA1 HNRNPA2B1 HOXA1 HSD17B4 HSD17B6 IFI16 INA INMT IQGAP2 IQGAP3 ISG20L2 ITGA4 ITGBL1 ITIH5 ITPKB ITPR1 JRK KAT2A KCNJ15 KIAA2013 KIF14 KIF18B KIF1A KIF20B KIF23 KIF4A KIFC1 KIFC2 KLC3 KNOP1 KPNA2 LAMA2 LCAT LCP1 LIG1 LIMS1 LRFN4 LRRC37A2 LSM6 LTBP2 LUC7L MACF1 MACROD2 MAGI1 MAMDC2 MAP6D1 MCM10 MCM7 MCM8 MDM4 MECOM MED27 MEF2C MEIOC MELK MGP MIS18A MMAA MNDA MORF4L1 MR1 MRPL44 MRPL9 MS4A7 MSN MTARC2 MTFR2 MTMR2 MTX1 MYBL2 NAA50 NALCN NAT9 NDNF NDUFAF1 NDUFB3 NGLY1 NICN1 NINJ2 NKIRAS2 NKTR NPC2 NPFF NPIPA1 NSUN5 NUF2 NUMB PABPN1 PAFAH1B3 PAN2 PANX1 PAPLN PCLAF PCSK5 PDCD10 PDXDC1 PDZK1IP1 PEX12 PFDN2 PFDN4 PGRMC1 PHACTR1 PIMREG PLAGL2 PLCL2 PLRG1 PNISR PNPT1 POLQ POLR2H POP7 PPIL2 PPP1R3E PRC1 PRDM6 PRRG1 PSMC3IP PSRC1 PTP4A2 PTPN11 PTPRM RAB11A RAB3B RACGAP1 RAD54B RAD54L RAE1 RAF1 RAI2 RAN RBM10 RBM5 RBM6 RBMS3 RCC2 RECQL4 RHOA RILPL1 RMDN2 RMP64 RNASE1 ROBO2 ROS1 RP9 RPAIN RREB1 SAAL1 SAMD4B SAPCD2 SARAF SASS6 SCGB3A1 SCN4B SCTR SELENOI SFI1 SFR1 SFTPD SGO1 SGO2 SGSM2 SH2B2 SIAE SIX2 SLC22A4 SLIT3 SNX2 SNX30 SNX4 SPAG5 SPC24 SPIRE2 SPPL2B SQOR SRSF4 STAT6 STING1 SUPT4H1 SUV39H1 SUZ12 SYTL3 TAMM41 TANC1 TANK TBX5 TCEAL3 TCF3 TCTN1 TEDC2 TEFM TEPSIN THOP1 THSD7B TICRR TIGD5 TIMELESS TIMMDC1 TJAP1 TLR7 TM9SF2 TMEM106C TMEM163 TMEM167B TMEM201 TMEM223 TMEM74 TMT1A TNPO2 TOMM40 TOMM40L TOP2A TOR1AIP1 TPT1 TREM2 TRIB3 TRIM66 TRMT10C TROAP TRPM2 TSEN54 TSPYL2 TTK TUFT1 TYW2 UBE2C UBE2N UBE2O UBE2S UBQLN4 UBTD2 UBXN2A UHRF1 UNG UNK UQCC3 URB2 USP36 VAMP1 VPS72 VTA1 VTI1B WDR5 WNK2 WSB1 XPO1 XPO5 XRCC4 YIPF5 ZC3H7B ZCCHC24 ZFAND6 ZFYVE16 ZNF133 ZNF200 ZNF248 ZNF324 ZNF385B ZNF500 ZNF513 ZNF518A ZNF563 ZNF791

Column: mmc2.xlsx-Table_S7-Table_S7_The_coefficients_of_the_Writer-Score_scoring_system
Genes (12): BIRC5 CD81 CDC25A DRAM1 FBLN5 GNAI3 HJURP ITPKB PDCD10 POLQ PRC1 RMDN2

Column: mmc2.xlsx-Table_S11-Unnamed_1
Genes (129): ADCY5 ADCY9 ARHGEF12 ATP1A2 ATP1B3 ATP2A2 BCL2L2 BMPR2 CAB39L CACNA1D CAMK2D CARM1 CCND2 CCNT1 CD274 CD40LG CDC25A CDK6 CFL2 COL4A4 COL4A5 COL6A3 DNMT3A DOT1L DPYSL2 DUSP16 DUSP3 DUSP7 DVL3 E2F2 E2F3 EDN1 EEF2K ELAVL1 ELK4 EPHA4 EREG ETS1 ETV1 FGF1 FOS FOXP1 FZD3 FZD4 GAB1 GHR GNA13 GNG2 GNG7 HBEGF HMGA2 HMGCR HOXA10 HPGD IGF2BP1 INSR ITGB6 KAT2B KCNMB4 KIF23 KIT KITLG LAMA2 LPIN2 LRP6 MAF MAGI1 MAP3K1 MAPK10 MDM4 MEF2A MEF2C MLF1 MLLT3 MYB MYL6 MYLK NEDD4L NFATC2 NFATC3 NR3C2 NRAS NRP1 NTN4 PAK2 PAK3 PBX1 PDE3B PDGFRA PFKFB2 PIK3R1 PKN2 PLXNC1 PPM1A PPP3R1 PRCC PRKAA2 PRKCB PRKG1 PRKG2 PROM1 RAB14 RAB5B RALGDS RASAL2 RASGRP1 RBL2 RDX RGL1 RPS6KB1 RUNX1T1 SCD SCD5 SEMA3A SESN1 SESN3 SLC7A1 SLC8A1 SLIT3 SRGAP1 SSH2 STAT3 TBPL1 TSC1 ULK2 XPO1 YWHAZ ZEB2 ZFPM2
